Paper: PMC5650108
Gene lists read by software from the paper's tables and supplementary files (Rummagene). Names were converted to human gene symbols, whatever the organism studied; row order is not kept.

Column: v1.xml-Table_1-Genes
Genes (11): AR, CAMKK1, DLC1, IGF1, LGALS4, PPP2R1B, RASSF1, TFPI2, TIMP3, TP53, ZNF185
